Source: Rummagene, which extracts columns of genes from supplementary tables. Genes are given as human symbols even where the study used another organism, and not in the table's order.

Genes (11): HSPG2 BAX MMP9 COL4A6 FN1 MMP2 LAMA3 NID1 BCL2 LAMB2 USH2A
Column: DataSheet1.docx-0-Gene
Caption: Click here for additional data file

Paper: PMC9524156
